Gene lists read by software from the paper's tables and supplementary files (Rummagene). Names were converted to human gene symbols, whatever the organism studied; row order is not kept.

Genes (177): MRPS5, CTSB, RPS3, SND1, AMY2A, CELA2A, RPL18, BHMT, FAH, ALDH3A2, HSD17B2, DPP7, HADHA, CA3, RAB2A, FARSB, SOD1, DTYMK, FDXR, HGD, NDUFAF4, P4HB, FABP5, APOB, BCKDHA, ISOC2, STT3A, CREG1, NCSTN, MSRA, ACSF2, AGXT2, IYD, CTSH, GATD3, RPN2, CYB5A, TF, PLBD1, MOGS, MGST1, CAT, APOE, VAPB, HSD11B1, CPQ, RPS10, NUDT12, PON3, HDLBP, DMGDH, SCD, RPS23, NOMO1, ATP5F1D, SLC27A2, CPS1, CCNT2, RPS19, FECH, HSPA5, CTSS, MMAA, PGAM5, ACOT12, GLUD1, BCKDK, COASY, AGXT, OPA1, SOAT2, DDOST, MTFR1L, TMED2, RAB10, PAFAH2, DGLUCY, ABCB7, PDIA4, GALNS, SSR4, ETHE1, SUCLA2, BAAT, DNAJC11, CYP7B1, RPSA, SCPEP1, LMF2, CMBL, RMDN3, LETM1, RPL7, OAT, HM13, OTC, MRPL24, PDIA3, CALR, SLC25A1, CYP1A2, LAMP2, RPS15, SAMM50, RPL38, GPLD1, LONP2, ACAD10, MTCH1, NPC2, CES3, YTHDF1, EHHADH, ACADS, RPN1, MRPS7, PPOX, ACSS3, UGT1A9, SGPL1, CTSA, GCAT, HINT2, MAN2B2, AASS, SUOX, RPL27A, ACOX2, SLC25A45, MAT1A, COA7, RPS13, TMED5, RPS26, RMDN2, SLC25A13, SPCS2, PA2G4, BPHL, LMAN2, MICOS10, CTSC, ACSM3, CROT, CANX, GLUL, LRRC59, SUCLG2, PSAP, AKR7A2, ACAA2, MANBA, MCCC1, NDUFAF1, NDUFS6, RPL19, GOT2, PCCA, RDH11, NAGA, BCKDHB, OFD1, PABPC1, ERP44, ACAT1, PMPCA, GCDH, HAO1, ADCK1, SLC25A10, RAB8A, CD44, BPNT1, UGT1A6, SQOR, ZMPSTE24, ADHFE1
Column: PHY2-4-e12988-s001.xlsx-Regulated_proteins_by_diet-Unnamed_3
Caption: Table S1. Regulated proteins by diet in isolated liver mitochondria. Compartments: M, mitochondrium; ER, endoplasmic reticulum; P, peroxisome; R, ribosome; L, lysosome; V, vesicle; Ct, cytosol; FC, fold change; HF, high fat; C, control  Click here for additional data file

Genes (58): RAB8A, RPS19, NDUFAF1, NDUFS6, BHMT, OPA1, CYB5A, PDIA4, RPL38, RAB2A, APOE, RPL27A, ACOX2, HADHA, RPS26, HSD11B1, P4HB, PDIA3, ACADS, SLC27A2, VAPB, PABPC1, CALR, DDOST, HSD17B2, MAT1A, RPS23, HSPA5, RPL18, RAB10, RPS15, NDUFAF4, SCD, RMDN3, RPN2, SOAT2, ACAD10, ERP44, SGPL1, SSR4, PA2G4, RPSA, CANX, LETM1, APOB, EHHADH, ACAA2, RPL7, CROT, MOGS, ATP5F1D, RPS13, NPC2, SPCS2, STT3A, RPN1, SLC25A13, MRPS7
Column: PHY2-4-e12988-s001.xlsx-Biological_Functions-Unnamed_1

Genes (64): CRYZ, ISCU, MRPL38, NDUFA8, MT-ND2, MYL6, PTPMT1, PTGES3, CYP4V2, CLPX, INMT, EPHX2, RPS9, COQ8A, HSD17B2, LYPLAL1, CEL, TOMM20, RPS18, CCT4, TMEM14C, KRT86, ECH1, PDHX, ELAC2, OXSM, TMEM214, BCS1L, MRPS31, PEX11B, MAOA, TYW1, OCIAD1, GBA1, RPL8, ASS1, HAGH, SDHD, NDUFS1, SLC35A3, HMGCS2, HSD17B4, ACOX1, TMEM135, ATP2A2, MPV17, NDUFA10, MRPL47, GAPDH, APOA1, DECR1, CRAT, TIMM44, MPC2, DHRS4, UQCR11, ALDH1B1, SLC25A3, ABHD11, RPL26, SURF1, OGDH, RPL27A, HBA1
Column: PHY2-4-e12988-s001.xlsx-Regulated_proteins_by_age-Unnamed_3

Genes (10): AGXT, ADHFE1, DTYMK, UPP1, PSAP, MICOS10, SAMM50, CPS1, PGAM5, ETHE1
Column: PHY2-4-e12988.nxml--Unnamed_1
Caption: an overrepresentation of enzymes regenerating oxidized molecules in livers of high fat‐fed mice (Table **5**)  Proteins regulated by NFE2L2 or identified as interaction partners of NFE2L2ALDH3A2AKR7A5MSRAHSP40 (DNAJC11)CATSOD1MGST1UGT1A6CYP4A14CYP2A12CYP1A2BHMTUOXCYP4A10LMAN2HM13CREG1HSD11B1PGAM5

Genes (13): SOD1, MSRA, CYP1A2, HSD11B1, CAT, CREG1, UGT1A6, MGST1, ALDH3A2, PGAM5, LMAN2, BHMT, HM13
Column: PHY2-4-e12988.nxml--Protein_name

Paper: PMC5064140
